Paper: PMC5282643
Source: Rummagene, which extracts columns of genes from supplementary tables. Genes are given as human symbols even where the study used another organism, and not in the table's order.

Column: 12864_2017_3514_MOESM3_ESM.xlsx-Table_S1-Gene_Symbol
Genes (1564): AAAS, AADACL3, AAGAB, AANAT, ABCB8, ABCC3, ABCF3, ABHD1, ABHD14B, ABHD6, ABL2, ABT1, ACAA2, ACAT1, ACOXL, ACP4, ACSF3, ACSL5, ACTA1, ACTR10, ACTR2, ACTRT2, ACY1, ADAMTS3, ADAMTS4, ADIPOQ, ADK, ADNP2, ADPRH, ADPRS, ADSL, AGA, AGAP3, AGBL4, AGPAT2, AGR2, AGTR2, AIMP2, AK3, AKAP5, AKR1A1, AKR1B1, AKR1D1, AKR7A2, AKT1, AKT3, ALAS1, ALDH18A1, ALDH2, ALDOA, ALG12, ALLC, ALOX15B, ALX4, AMDHD2, AMTN, ANAPC1, ANKMY2, ANKRA2, ANKRD13A, ANKRD17, ANKRD22, ANKRD34B, ANTKMT, AP4B1, APCDD1L, APLP1, APOM, AQP5, ARAP1, ARF4, ARFRP1, ARHGAP36, ARHGDIA, ARL1, ARL2BP, ARL3, ARL6IP5, ARL8A, ARMC10, ARMC9, ARMH1, ARMH4, ARPC1A, ARPC2, ARPC4, ARSA, ASAH1, ASB14, ASCC1, ASCC2, ASCL1, ASH2L, ASPSCR1, ASTN1, ATG12, ATG4B, ATOH8, ATP13A1, ATP13A2, ATP5F1B, ATP5F1C, ATP5MF-PTCD1, ATP6V0B, ATP6V0C, ATP6V0D1, ATP6V1B2, ATP6V1F, ATXN10, AUH, AURKB, AVEN, B3GALT4, B3GALT6, B3GAT3, B4GALT2, BAALC, BAG1, BAMBI, BARX1, BAX, BCAM, BCAS2, BCKDHB, BCKDK, BCL2L14, BCS1L, BDH2, BECN1, BHLHE22, BIN1, BIN3, BLCAP, BLM, BLNK, BLOC1S1, BLOC1S2, BLTP3B, BLVRA, BMP8A, BOD1, BOK, BOP1, BORCS6, BRD2, BRK1, BROX, BRPF1, BSND, BTBD3, BUD31, C11orf52, C11orf68, C12orf42, C12orf71, C14orf93, C19orf12, C1QL1, C1QTNF4, C1orf116, C1orf185, C1orf50, C1orf56, C22orf23, C2orf42, C2orf68, C5orf52, C6orf89, C7, C9orf85, CACNA2D1, CACNB3, CACNG2, CACNG3, CACNG4, CAD, CAPG, CAPN10, CAPN2, CAPN3, CAPNS1, CASK, CAV1, CBLN3, CBX3, CBY2, CCDC122, CCDC24, CCDC51, CCDC85B, CCDC91, CCKAR, CCL20, CCM2, CCND1, CCND3, CCNQ, CCNY, CCR3, CCS, CCT2, CCT4, CCT5, CCT7, CD151, CD2BP2, CD300E, CD47, CD81, CD82, CD86, CDA, CDC42EP1, CDC42EP4, CDC6, CDCA2, CDCA7, CDH8, CDK2AP2, CDK4, CELA1, CELSR3, CENPV, CEP164, CEP78, CERS2, CFAP161, CFAP298, CFAP418, CFAP58, CHCHD3, CHCHD4, CHCHD5, CHD1L, CHD5, CHD7, CHD8, CHERP, CHIT1, CHMP2A, CHMP3, CHMP4B, CHRNA4, CHRNA9, CIAO2A, CIRBP, CIRSR, CIZ1, CLASP1, CLCC1, CLDN11, CLDN2, CLEC16A, CLIC1, CLIC2, CLMN, CLN6, CLPB, CLRN1, CLU, CLUL1, CLXN, CMTM6, CNBD1, CNBP, CNDP2, CNFN, CNIH2, CNN3, CNTN4, CNTN5, CNTNAP5, COA5, COG6, COL18A1, COMMD8, COMMD9, COPS4, COQ7, CORO1B, CORO2A, CPA1, CPD, CPNE6, CPSF3, CRB1, CRELD2, CRISPLD1, CSMD1, CSNK2A2, CSNK2B, CTDNEP1, CTDSP1, CTNNA1, CTNNB1, CTNNBL1, CTSF, CTSH, CTSZ, CUEDC2, CUL1, CUL4A, CUTA, CXCL12, CXorf66, CYB5B, CYFIP1, CYP11B2, CYP27B1, CYP2J2, CYP3A4, CYP46A1, CYSLTR1, CYTL1, CYYR1, CZIB, D2HGDH, DAGLB, DAO, DBH, DCAF11, DCAF15, DCPS, DCST1, DCTN1, DCTN2, DCTN6, DDB1, DDOST, DDX1, DDX25, DDX28, DDX39B, DDX46, DDX47, DDX51, DDX56, DEF8, DET1, DGUOK, DHPS, DHRS3, DHRS4, DHRS7B, DIPK2A, DIS3L2, DISC1, DLEC1, DLK1, DLK2, DLX5, DMAC2, DMAP1, DNAAF9, DNAH2, DNAJB11, DNAJB2, DNAJC3, DNAJC4, DNAJC5B, DNASE1L3, DNMBP, DNPEP, DOCK1, DOCK8, DOK2, DPAGT1, DPP7, DPPA2, DROSHA, DTD1, DTNBP1, DTYMK, DUS4L, DUSP18, DYDC1, DYNC2I2, DYRK1A, EBF1, ECI1, EDEM2, EDEM3, EDF1, EEF1AKMT1, EEF2, EEF2K, EFNA4, EFNA5, EFTUD2, EGLN2, EGLN3, EGR3, EHHADH, EHMT2, EI24, EIF1AY, EIF2B1, EIF2B3, EIF2B4, EIF3B, EIF3D, EIF3G, EIF3H, EIF4A1, EIF5A, ELAC2, ELAPOR2, ELFN1, ELOA, EML5, EML6, ENO4, ENPP2, ENTPD8, EPCAM, EPHX2, EPO, EPSTI1, ERBB2, ERC2, ERCC8, ERH, ERMAP, ERP29, ESS2, ETFBKMT, ETHE1, EXD2, EXOC3L4, EXOSC4, EXOSC8, EXT2, EZH2, F11R, FABP12, FAHD1, FAHD2B, FAM107B, FAM163B, FAM181B, FAM187B, FAM234A, FAM3A, FAM3C, FAM53A, FANCC, FANCE, FARP2, FARS2, FAT3, FBH1, FBXL12, FBXL5, FBXO17, FBXO22, FBXO48, FBXO6, FBXO9, FBXW9, FCAR, FCGRT, FCHO2, FEM1B, FGF12, FGF17, FGF22, FGFR4, FGG, FGGY, FIBP, FIG4, FITM1, FIZ1, FKBP15, FKBP1A, FKBP4, FKBP8, FKRP, FLNB, FMO5, FNTA, FOXG1, FOXI3, FOXO4, FOXP4, FRA10AC1, FRZB, FTSJ1, FUT8, FYRD1, G6PC3, GAA, GABRA5, GAL, GAL3ST3, GALNTL5, GAMT, GANAB, GARIN3, GART, GCFC2, GCSH, GDNF, GDPD3, GEMIN5, GEMIN6, GEMIN8, GET3, GFER, GFOD1, GFUS, GGA2, GGA3, GGT6, GHITM, GIP, GIT1, GJA3, GJB3, GJC2, GLCE, GLDN, GLG1, GLMN, GLO1, GLOD4, GLT8D2, GLYAT, GMPPB, GMPR2, GNB1, GNPAT, GNRH1, GOLGA4, GOLGA5, GON7, GOT1, GPAA1, GPAT4, GPATCH3, GPR12, GPR160, GPR45, GPR84, GPRC6A, GRB2, GRIA2, GRIN2D, GRINA, GRK6, GRM3, GRM6, GRN, GRPEL1, GRTP1, GRWD1, GSK3B, GSS, GSTM1, GSTM3, GSTM5, GSTO1, GTF2IRD1, GTF3A, GTF3C1, GTF3C5, GUCY2C, GUK1, GYG1, H6PD, HAND2, HAO2, HAPLN3, HARS1, HAUS4, HAUS7, HAX1, HBP1, HDAC2, HDAC3, HDHD3, HDLBP, HECTD1, HELQ, HEPACAM2, HERC2, HESX1, HEXA, HIGD1A, HINT3, HLA-A, HMBS, HMCN1, HMX1, HNF1A, HNF1B, HNRNPA1, HOOK2, HOXC13, HOXD9, HP1BP3, HPCAL1, HSBP1, HSD17B12, HSD3B7, HSP90AB1, HSPA13, HSPA1L, HTRA1, ICAM5, IDE, IDH1, IFI35, IFT43, IFT46, IFT57, IFT88, IGBP1, IGHMBP2, IL11RA, IL17F, IL18RAP, IL20RA, IL22, IL9R, ILK, IMP4, IMPDH2, INAVA, ING4, INKA1, INMT, INSIG2, INSRR, INTS10, INTS5, IPO9, IRX1, ISCU, ISYNA1, ITFG2, ITGB5, ITM2C, IVD, JAGN1, JAK2, JMJD8, JTB, JUP, KANK1, KANK4, KCNA6, KCNC1, KCNH7, KCNIP1, KCNJ11, KCNJ6, KCNK2, KCNQ4, KCTD10, KDELR3, KDM1A, KEAP1, KIAA2013, KIF23, KIF3A, KIR3DL3, KL, KLC3, KLC4, KLF17, KLHL24, KLK1, KLK13, KLK5, KPNB1, KRT19, KRT24, KRT25, KRT39, KRT7, KRT75, KRT84, KRTAP13-2, KRTAP3-3, KYAT1, LAMB3, LAMTOR1, LAPTM4A, LCMT1, LDHD, LEFTY2, LGALS2, LGI1, LGMN, LHX6, LHX8, LIN37, LIPE, LMX1B, LONP1, LONRF3, LPCAT4, LPXN, LRCH4, LRFN1, LRFN2, LRIT2, LRRC15, LRRC47, LRRC4C, LRRC57, LRRC8D, LRRTM1, LSG1, LSM10, LSM4, LTA, LTB, LTBP3, LTN1, LY6G6D, LY6G6F, LY96, LYZ, LZTR1, MACROH2A1, MAEA, MAGEE2, MAGEH1, MAK16, MANBAL, MAP1LC3B, MAP2K6, MAPKAPK2, MAPKAPK5, MARCKSL1, MARCO, MASP2, MBD3, MBOAT1, MCF2, MDH2, MED16, MED28, MED29, MED4, MEI4, MESD, METAP1D, METTL3, MFAP1, MFAP4, MFGE8, MGAT1, MGST1, MICAL1, MIER1, MISO1, MLH1, MLX, MMADHC, MMP7, MOCS3, MPHOSPH8, MPRIP, MRPL16, MRPL3, MRPL35, MRPL42, MRPL46, MRPL49, MRPS11, MRPS18A, MRPS18B, MRPS2, MRPS23, MRPS35, MRPS5, MRPS9, MS4A13, MSGN1, MSH2, MSI1, MSMB, MTARC1, MTMR14, MTMR9, MTO1, MTOR, MTRFR, MUC6, MVP, MYADML2, MYBBP1A, MYBPHL, MYF6, MYG1, MYH7, MYL11, MYL12A, MYO5B, NACA, NADSYN1, NAGA, NAMPT, NAP1L1, NAPA, NARS2, NAXE, NBR1, NCAPH2, NCLN, NCOA4, NDRG1, NDRG4, NDUFA11, NDUFA8, NDUFA9, NDUFS8, NECTIN2, NETO1, NEURL4, NFIL3, NFKB1, NFKB2, NFKBIE, NGRN, NHEJ1, NHP2, NINJ1, NIPAL2, NIPAL4, NIPSNAP2, NKD2, NKIRAS2, NLE1, NLN, NLRP10, NLRP6, NME6, NMI, NMNAT1, NMT1, NMUR2, NOB1, NOC2L, NOL9, NOS1, NOS2, NPC2, NPEPL1, NPM2, NPTX2, NR5A2, NR6A1, NSMCE3, NSMCE4A, NSUN7, NTAN1, NTHL1, NUBP1, NUCB2, NUCLEOLIN, NUDT1, NUDT14, NUDT18, NUDT2, NUFIP1, NUP210L, NUP214, NUP37, NUP43, NUP54, NVL, NXT1, OCIAD1, OGDH, OGG1, OLIG2, OMG, OPA1, OPLAH, OPN4, OR11A1, OR13G1, OR1L8, OR2D3, OR2F1, OR2V1, OR4D5, OR4K5, OR51B4, OR51E1, OR51L1, OR51S1, OR52N1, OR56A4, OR5AP2, OR5AS1, OR5D16, OR5H14, OR5H15, OR5H2, OR5L2, OR5M11, OR5P2, OR6C1, OR6C3, OR6C68, OR6C70, OR7A10, OR8B4, OS9, OSTC, OSTM1, OSTN, P2RX4, P2RY1, P4HA1, P4HA2, P4HA3, P4HB, PABPC1L, PAK5, PANK2, PARP2, PARP3, PARVA, PBX2, PBXIP1, PCBP2, PCCA, PCDH8, PCDHA2, PCDHGA10, PCDHGA12, PCDHGA3, PCDHGA5, PCNP, PDCD11, PDCD6IP, PDE6D, PDF, PDGFRA, PDIA3, PDIA6, PDK1, PDK3, PEF1, PEMT, PEX10, PEX11B, PEX7, PFDN5, PFDN6, PGM1, PGP, PGR, PHB2, PHC1, PHF2, PHF20, PHTF1, PI15, PI4KA, PIBF1, PIGC, PIGM, PIGO, PIGQ, PIGS, PIGV, PIGX, PIH1D1, PIK3R1, PIK3R4, PIP, PIP4K2C, PIP4P1, PITPNM2, PKDCC, PKIG, PKN1, PKP3, PKP4, PLA2G15, PLA2G1B, PLA2G4B, PLBD2, PLCL2, PLCXD1, PLD3, PLEKHA3, PLEKHF2, PLEKHG3, PLOD2, PLPP2, PLPP5, PLPPR2, PLRG1, PLSCR3, PLXDC1, PMVK, PNLIP, PNMA3, PNPLA1, PNRC1, PNRC2, POLD4, POLDIP3, POLE4, POLG, POLR1B, POLR1E, POLR2J, POLR2M, POLR3B, POLR3E, POLR3H, POMGNT1, PON3, POP5, POU3F1, POU3F4, PPFIBP2, PPIB, PPIH, PPM1A, PPM1G, PPP1R11, PPP1R14B, PPP1R14D, PPP1R3A, PPP1R8, PPP2CB, PPP2R2A, PPP5C, PPT1, PPT2, PRAP1, PRC1, PRDX1, PRDX3, PRDX4, PRDX6, PRELID1, PRKAG1, PRKCSH, PRKCZ, PRKDC, PRKG2, PRKRA, PRLR, PRMT2, PRMT5, PROP1, PRORP, PRPF19, PRPF8, PRPSAP2, PRR19, PRRG2, PRRX1, PRSS12, PRSS37, PRSS57, PRXL2A, PSAP, PSMB1, PSMB7, PSMC3, PSMC3IP, PSMC4, PSMD13, PSMD14, PSMD3, PSME3, PSMF1, PSMG2, PSMG3, PTCD2, PTGER2, PTGES2, PTH1R, PTPRH, PTPRK, PTS, PTTG1IP, PUF60, PUS1, PYCR2, PYGB, PYGO2, R3HDM2, RAB11B, RAB13, RAB25, RAB31, RAB3D, RAB44, RABAC1, RAC1, RACK1, RAD17, RAF1, RAG1, RALB, RALY, RANGAP1, RANGRF, RAPGEF1, RAX, RBM18, RBM3, RBPJ, RBPJL, RCBTB2, RCC1L, RCVRN, RDH14, RECQL, RECQL5, RELA, REM1, RENBP, RERG, RETREG2, RETREG3, RFC1, RFC2, RFC3, RFC5, RFNG, RFT1, RFTN2, RFXANK, RFXAP, RHBDD2, RHBDF2, RHEB, RHOT1, RIDA, RILPL2, RIOK2, RIOX1, RIPK1, RMND1, RNASEL, RNF113A, RNF126, RNF135, RNF185, RNF187, RNF31, RNF5, RNF6, RNPEP, ROBO3, RPA1, RPA2, RPF2, RPL17, RPL27A, RPL36, RPL5, RPL7, RPL7L1, RPN2, RPP14, RPP40, RPS11, RPS4Y1, RPUSD4, RRAGA, RRP15, RRP7A, RSL24D1, RSPO3, RTL3, RTN3, RTP1, RTTN, RUFY1, RUNX3, RWDD3, RXFP1, RXFP3, S100A1, S100A16, S100G, SACM1L, SAMD10, SAMD7, SAP18, SART1, SBF1, SCARA3, SCARB1, SCFD2, SCGN, SCN10A, SCNM1, SCRG1, SDC4, SDCCAG8, SDF4, SDR16C5, SEBOX, SEC11A, SEC13, SEC22A, SELE, SELPLG, SEMA6C, SENP3, SENP8, SERF2, SERGEF, SERPINA4, SERPINA9, SERPINB13, SETD3, SETSIP, SF3B3, SF3B5, SFMBT2, SFT2D2, SGSM2, SGTA, SH3BGRL3, SHISA6, SHLD1, SHMT2, SHOC1, SIGIRR, SIKE1, SINHCAF, SKIC2, SLC10A3, SLC11A1, SLC12A9, SLC17A3, SLC17A9, SLC22A14, SLC25A39, SLC27A1, SLC28A2, SLC29A3, SLC2A7, SLC30A1, SLC33A1, SLC35F1, SLC35F5, SLC38A10, SLC39A10, SLC39A4, SLC39A7, SLC3A2, SLC44A3, SLC4A5, SLC6A11, SLC7A10, SLC7A4, SLCO2B1, SMAD2, SMC6, SMO, SMPD2, SMPD3, SMPDL3B, SMYD2, SMYD4, SNCB, SND1, SNF8, SNPH, SNRNP40, SNTB1, SNU13, SNX1, SNX3, SNX4, SNX6, SORCS1, SORT1, SP2, SPAG6, SPCS1, SPDYA, SPECC1L, SPG7, SPHK2, SPINK14, SPINK4, SPINK5, SPINT2, SPMIP8, SPNS1, SPNS2, SPOCK3, SPPL2A, SPRYD4, SPTLC2, SPZ1, SRA1, SRBD1, SRI, SRPRB, SRRD, SSR2, ST13, ST6GAL1, STARD3NL, STARD5, STARD7, STIP1, STK32B, STMN1, STX4, STXBP2, SULT1E1, SUMF1, SUMF2, SUPT7L, SUPV3L1, SUSD2, SUSD5, SWSAP1, SYCP2, SYF2, SYNRG, SYT10, SYT6, TAAR6, TACC1, TACSTD2, TADA3, TAF10, TAF6, TAGLN2, TAS2R3, TASL, TBC1D17, TBC1D25, TBC1D7, TBCD, TBR1, TBX15, TCEA3, TCF25, TCIM, TCN2, TCP11L2, TDO2, TDRD9, TEAD2, TECRL, TEKT5, TELO2, TERT, TFIP11, TFPT, TFRC, TGFBI, TGM6, THAP11, THAP4, THAP7, THG1L, THOC3, THOC5, THOC7, THYN1, TIAL1, TIFA, TIMM13, TIMM22, TIMM9, TKTL2, TLL1, TMC3, TMCO6, TMED1, TMED3, TMEM11, TMEM115, TMEM126A, TMEM132A, TMEM132D, TMEM139, TMEM167B, TMEM176A, TMEM176B, TMEM177, TMEM183A, TMEM209, TMEM229B, TMEM254, TMEM267, TMEM39A, TMEM39B, TMEM51, TMEM63A, TMPO, TMPRSS11F, TMX2, TNFAIP1, TNFAIP2, TNFRSF11A, TOP2A, TOPORS, TOR2A, TP53I11, TPBG, TPK1, TPMT, TPRA1, TPX2, TRAF2, TRAF6, TRAF7, TRAM1L1, TRAPPC1, TRAPPC14, TRARG1, TREML4, TRH, TRIAP1, TRIM14, TRIM27, TRIM28, TRIM37, TRIM44, TRIML2, TRIOBP, TRIR, TRMT1, TRMT112, TRMT6, TRPM4, TSLIG3A, TSN, TSPAN18, TSPAN3, TSPYL5, TTC1, TTC23L, TTC27, TTI2, TTN, TUB, TUBA1C, TXN2, TXNDC12, TXNDC2, TXNDC8, TXNRD2, TYW1, TYW2, UACA, UBAP1L, UBE2I, UBE2J1, UBE2Q1, UBL7, UBQLN4, UBQLNL, UBR4, UBTD2, UBXN1, UBXN10, UBXN8, UFM1, UNC45A, UNC50, UNCX, UNG, UPK2, UQCRFS1, UROS, USE1, USF1, USF2, USP29, USP39, USP5, USP8, UTP4, VAC14, VAMP2, VAMP8, VAPB, VARS2, VCP, VEPH1, VIT, VMA12, VPS11, VPS16, VPS18, VPS28, VPS33A, VPS41, VRK1, VRK2, VTI1A, WASHC3, WDR18, WDR19, WDR43, WDR55, WDR73, WDR81, WDR83, WDR91, WDSUB1, WFIKKN2, WNK3, WRAP53, WWP2, XAB2, XKR5, XKR7, XPO1, XTBD1, YEATS4, YIPF2, YJU2, ZBTB22, ZBTB45, ZC3H7B, ZCCHC10, ZDHHC12, ZDHHC7, ZFP91, ZFYVE21, ZFYVE27, ZKSCAN2, ZKSCAN5, ZMAT1, ZMYM2, ZMYM3, ZNF148, ZNF207, ZNF24, ZNF277, ZNF280B, ZNF281, ZNF335, ZNF358, ZNF382, ZNF394, ZNF483, ZNF609, ZNF622, ZNF707, ZNF780B, ZNF784, ZNF827, ZNHIT6, ZNRF2, ZPR1, ZSWIM1

Column: 12864_2017_3514_MOESM5_ESM.xlsx-Table_S2-Categories
Genes (1512): AAAS, AADACL3, AAGAB, ABCB8, ABCC3, ABCF3, ABHD1, ABHD14B, ABHD6, ABL2, ABT1, ACAA2, ACAT1, ACP4, ACSF3, ACSL5, ACTA1, ACTR10, ACTR2, ACTRT2, ACY1, ADAMTS3, ADAMTS4, ADIPOQ, ADK, ADNP2, ADPRH, ADPRS, ADSL, AGA, AGAP3, AGBL4, AGPAT2, AGR2, AGTR2, AIMP2, AK3, AKAP5, AKR1A1, AKR1B1, AKR1D1, AKR7A2, AKT1, AKT3, ALDH18A1, ALDH2, ALDOA, ALG12, ALLC, ALOX15B, AMDHD2, ANAPC1, ANKMY2, ANKRA2, ANKRD13A, ANKRD17, ANKRD22, ANTKMT, AP4B1, APCDD1L, APLP1, APOM, AQP5, ARAP1, ARF4, ARFRP1, ARHGAP36, ARHGDIA, ARL1, ARL2BP, ARL3, ARL6IP5, ARL8A, ARMC10, ARMC9, ARMH1, ARMH4, ARPC1A, ARPC2, ARPC4, ARSA, ASAH1, ASB14, ASCC1, ASCC2, ASCL1, ASH2L, ASPSCR1, ASTN1, ATG12, ATG4B, ATOH8, ATP13A1, ATP13A2, ATP5F1B, ATP5F1C, ATP5MF-PTCD1, ATP6V0B, ATP6V0C, ATP6V0D1, ATP6V1B2, ATP6V1F, ATXN10, AUH, AURKB, AVEN, B3GALT4, B3GALT6, B3GAT3, B4GALT2, BAALC, BAG1, BAMBI, BARX1, BAX, BCAM, BCAS2, BCKDHB, BCKDK, BCL2L14, BCS1L, BDH2, BECN1, BHLHE22, BIN1, BIN3, BLCAP, BLM, BLNK, BLOC1S1, BLOC1S2, BLTP3B, BLVRA, BMP8A, BOD1, BOK, BOP1, BORCS6, BRD2, BRK1, BROX, BRPF1, BSND, BTBD3, BUD31, C11orf52, C11orf68, C12orf42, C12orf71, C14orf93, C19orf12, C1QTNF4, C1orf116, C1orf185, C1orf50, C1orf56, C22orf23, C2orf42, C5orf52, C6orf89, C7, C9orf85, CACNA2D1, CACNB3, CACNG2, CACNG4, CAD, CAPG, CAPN10, CAPN2, CAPN3, CAPNS1, CASK, CAV1, CBLN3, CBX3, CBY2, CCDC122, CCDC51, CCDC85B, CCDC91, CCKAR, CCL20, CCM2, CCND1, CCND3, CCNQ, CCNY, CCR3, CCS, CCT2, CCT4, CCT5, CCT7, CD151, CD2BP2, CD300E, CD47, CD81, CD82, CD86, CDA, CDC42EP1, CDC42EP4, CDC6, CDCA2, CDCA7, CDH8, CDK2AP2, CDK4, CELA1, CELSR3, CENPV, CEP164, CEP78, CERS2, CFAP298, CFAP418, CHCHD3, CHCHD4, CHCHD5, CHD1L, CHD5, CHD7, CHD8, CHERP, CHIT1, CHMP2A, CHMP3, CHMP4B, CHRNA9, CIAO2A, CIRBP, CIRSR, CIZ1, CLASP1, CLCC1, CLDN11, CLDN2, CLEC16A, CLIC1, CLIC2, CLMN, CLN6, CLPB, CLRN1, CLU, CLUL1, CLXN, CMTM6, CNBD1, CNBP, CNDP2, CNFN, CNIH2, CNN3, CNTN4, CNTN5, COA5, COG6, COMMD8, COMMD9, COPS4, COQ7, CORO1B, CORO2A, CPA1, CPD, CPNE6, CPSF3, CRB1, CRELD2, CRISPLD1, CSMD1, CSNK2A2, CSNK2B, CTDNEP1, CTDSP1, CTNNA1, CTNNB1, CTNNBL1, CTSF, CTSH, CTSZ, CUEDC2, CUL1, CUL4A, CUTA, CXCL12, CXorf66, CYB5B, CYFIP1, CYP11B2, CYP27B1, CYP2J2, CYP3A4, CYP46A1, CYSLTR1, CYTL1, CYYR1, CZIB, D2HGDH, DAGLB, DBH, DCAF11, DCAF15, DCPS, DCST1, DCTN1, DCTN2, DCTN6, DDB1, DDOST, DDX1, DDX25, DDX28, DDX39B, DDX46, DDX47, DDX51, DDX56, DEF8, DET1, DGUOK, DHPS, DHRS3, DHRS4, DHRS7B, DIPK2A, DIS3L2, DISC1, DLEC1, DLK1, DLK2, DLX5, DMAC2, DMAP1, DNAAF9, DNAH2, DNAJB11, DNAJB2, DNAJC3, DNAJC4, DNAJC5B, DNASE1L3, DNMBP, DNPEP, DOCK1, DOCK8, DOK2, DPAGT1, DPP7, DPPA2, DROSHA, DTD1, DTNBP1, DTYMK, DUS4L, DUSP18, DYDC1, DYNC2I2, DYRK1A, EBF1, ECI1, EDEM2, EDEM3, EDF1, EEF1AKMT1, EEF2, EEF2K, EFNA4, EFNA5, EFTUD2, EGLN2, EGLN3, EHHADH, EHMT2, EI24, EIF1AY, EIF2B1, EIF2B3, EIF2B4, EIF3B, EIF3D, EIF3G, EIF3H, EIF4A1, EIF5A, ELAC2, ELAPOR2, ELFN1, ELOA, EML5, EML6, ENPP2, ENTPD8, EPCAM, EPHX2, EPO, EPSTI1, ERBB2, ERC2, ERCC8, ERH, ERMAP, ERP29, ESS2, ETFBKMT, ETHE1, EXD2, EXOC3L4, EXOSC4, EXOSC8, EXT2, EZH2, F11R, FABP12, FAHD1, FAHD2B, FAM107B, FAM163B, FAM181B, FAM187B, FAM234A, FAM3A, FAM3C, FAM53A, FANCC, FANCE, FARP2, FARS2, FAT3, FBH1, FBXL12, FBXL5, FBXO17, FBXO22, FBXO48, FBXO6, FBXO9, FBXW9, FCAR, FCGRT, FCHO2, FEM1B, FGF12, FGF22, FGFR4, FGG, FGGY, FIBP, FIG4, FITM1, FIZ1, FKBP15, FKBP1A, FKBP4, FKBP8, FKRP, FLNB, FMO5, FNTA, FOXG1, FOXI3, FOXO4, FOXP4, FRA10AC1, FRZB, FTSJ1, FUT8, FYRD1, G6PC3, GAA, GABRA5, GAL, GAL3ST3, GALNTL5, GAMT, GANAB, GARIN3, GART, GCFC2, GCSH, GDNF, GDPD3, GEMIN5, GEMIN6, GEMIN8, GET3, GFER, GFOD1, GFUS, GGA2, GGA3, GGT6, GHITM, GIT1, GJA3, GJB3, GJC2, GLCE, GLDN, GLG1, GLMN, GLO1, GLOD4, GLT8D2, GLYAT, GMPPB, GMPR2, GNB1, GNPAT, GNRH1, GOLGA4, GOLGA5, GON7, GOT1, GPAA1, GPAT4, GPATCH3, GPR12, GPR160, GPR45, GPR84, GPRC6A, GRB2, GRIA2, GRINA, GRK6, GRM3, GRM6, GRN, GRPEL1, GRTP1, GRWD1, GSK3B, GSS, GSTM1, GSTM3, GSTM5, GSTO1, GTF2IRD1, GTF3A, GTF3C1, GTF3C5, GUCY2C, GUK1, GYG1, H6PD, HAND2, HAO2, HAPLN3, HARS1, HAUS4, HAUS7, HAX1, HBP1, HDAC2, HDAC3, HDHD3, HDLBP, HECTD1, HELQ, HEPACAM2, HERC2, HESX1, HEXA, HIGD1A, HINT3, HLA-A, HMBS, HMCN1, HMX1, HNF1A, HNF1B, HNRNPA1, HOOK2, HOXC13, HOXD9, HP1BP3, HPCAL1, HSBP1, HSD17B12, HSD3B7, HSP90AB1, HSPA13, HSPA1L, HTRA1, IDE, IDH1, IFI35, IFT43, IFT46, IFT57, IFT88, IGBP1, IGHMBP2, IL11RA, IL17F, IL18RAP, IL20RA, IL22, IL9R, ILK, IMP4, IMPDH2, INAVA, ING4, INKA1, INMT, INSIG2, INTS10, INTS5, IPO9, IRX1, ISCU, ISYNA1, ITFG2, ITGB5, ITM2C, IVD, JAGN1, JAK2, JMJD8, JTB, JUP, KANK1, KANK4, KCNA6, KCNC1, KCNH7, KCNIP1, KCNJ11, KCNJ6, KCNK2, KCNQ4, KCTD10, KDELR3, KDM1A, KEAP1, KIAA2013, KIF23, KIF3A, KIR3DL3, KL, KLC3, KLC4, KLF17, KLHL24, KLK1, KLK13, KLK5, KPNB1, KRT19, KRT24, KRT25, KRT39, KRT7, KRT75, KYAT1, LAMB3, LAMTOR1, LAPTM4A, LCMT1, LDHD, LEFTY2, LGALS2, LGI1, LGMN, LHX6, LHX8, LIN37, LIPE, LMX1B, LONP1, LONRF3, LPCAT4, LPXN, LRCH4, LRFN1, LRFN2, LRIT2, LRRC47, LRRC4C, LRRC57, LRRC8D, LRRTM1, LSG1, LSM10, LSM4, LTA, LTB, LTBP3, LTN1, LY6G6D, LY6G6F, LY96, LYZ, LZTR1, MACROH2A1, MAEA, MAGEE2, MAGEH1, MAK16, MANBAL, MAP1LC3B, MAP2K6, MAPKAPK2, MAPKAPK5, MARCKSL1, MARCO, MASP2, MBD3, MBOAT1, MCF2, MDH2, MED16, MED28, MED29, MED4, MEI4, MESD, METAP1D, METTL3, MFAP1, MFAP4, MFGE8, MGAT1, MGST1, MICAL1, MIER1, MISO1, MLH1, MLX, MMADHC, MMP7, MOCS3, MPHOSPH8, MPRIP, MRPL16, MRPL3, MRPL35, MRPL42, MRPL46, MRPL49, MRPS11, MRPS18A, MRPS18B, MRPS2, MRPS23, MRPS35, MRPS5, MRPS9, MS4A13, MSGN1, MSH2, MSI1, MSMB, MTARC1, MTMR14, MTMR9, MTO1, MTOR, MTRFR, MUC6, MVP, MYADML2, MYBBP1A, MYBPHL, MYF6, MYG1, MYH7, MYL11, MYL12A, MYO5B, NACA, NADSYN1, NAGA, NAMPT, NAP1L1, NAPA, NARS2, NAXE, NBR1, NCAPH2, NCLN, NCOA4, NDRG1, NDUFA11, NDUFA8, NDUFA9, NDUFS8, NECTIN2, NETO1, NEURL4, NFIL3, NFKB1, NFKB2, NFKBIE, NGRN, NHEJ1, NHP2, NINJ1, NIPAL2, NIPSNAP2, NKD2, NKIRAS2, NLE1, NLN, NLRP10, NLRP6, NME6, NMI, NMNAT1, NMT1, NMUR2, NOB1, NOC2L, NOL9, NOS1, NOS2, NPC2, NPEPL1, NPM2, NPTX2, NR5A2, NR6A1, NSMCE3, NSMCE4A, NSUN7, NTAN1, NTHL1, NUBP1, NUCB2, NUCLEOLIN, NUDT1, NUDT14, NUDT18, NUDT2, NUFIP1, NUP210L, NUP214, NUP37, NUP43, NUP54, NVL, NXT1, OCIAD1, OGDH, OGG1, OLIG2, OMG, OPA1, OPLAH, OPN4, OR11A1, OR13G1, OR1L8, OR2F1, OR2V1, OR4D5, OR51B4, OR51E1, OR51L1, OR51S1, OR52N1, OR56A4, OR5AP2, OR5AS1, OR5D16, OR5H14, OR5H15, OR5H2, OR5L2, OR5M11, OR6C1, OR6C3, OR6C68, OR6C70, OR7A10, OR8B4, OS9, OSTC, OSTM1, OSTN, P2RX4, P2RY1, P4HA1, P4HA2, P4HA3, P4HB, PABPC1L, PAK5, PANK2, PARP2, PARP3, PARVA, PBX2, PBXIP1, PCBP2, PCCA, PCDHGA10, PCDHGA12, PCDHGA3, PCDHGA5, PCNP, PDCD11, PDCD6IP, PDE6D, PDF, PDGFRA, PDIA3, PDIA6, PDK1, PDK3, PEF1, PEMT, PEX10, PEX11B, PEX7, PFDN5, PFDN6, PGM1, PGP, PGR, PHB2, PHC1, PHF2, PHF20, PHTF1, PI15, PI4KA, PIBF1, PIGC, PIGM, PIGO, PIGQ, PIGS, PIGV, PIGX, PIH1D1, PIK3R1, PIK3R4, PIP, PIP4K2C, PIP4P1, PITPNM2, PKDCC, PKIG, PKN1, PKP3, PKP4, PLA2G15, PLA2G1B, PLA2G4B, PLBD2, PLCL2, PLCXD1, PLD3, PLEKHA3, PLEKHF2, PLEKHG3, PLOD2, PLPP2, PLPP5, PLPPR2, PLRG1, PLSCR3, PLXDC1, PMVK, PNLIP, PNMA3, PNRC1, PNRC2, POLD4, POLDIP3, POLE4, POLG, POLR1B, POLR1E, POLR2J, POLR2M, POLR3B, POLR3E, POLR3H, POMGNT1, PON3, POP5, POU3F1, POU3F4, PPFIBP2, PPIB, PPIH, PPM1A, PPM1G, PPP1R11, PPP1R14B, PPP1R14D, PPP1R3A, PPP1R8, PPP2CB, PPP2R2A, PPP5C, PPT1, PPT2, PRC1, PRDX1, PRDX3, PRDX4, PRDX6, PRELID1, PRKAG1, PRKCSH, PRKCZ, PRKDC, PRKG2, PRKRA, PRLR, PRMT2, PRMT5, PROP1, PRORP, PRPF19, PRPF8, PRPSAP2, PRR19, PRRG2, PRRX1, PRSS12, PRSS37, PRSS57, PRXL2A, PSAP, PSMB1, PSMB7, PSMC3, PSMC3IP, PSMC4, PSMD13, PSMD14, PSMD3, PSME3, PSMF1, PSMG2, PSMG3, PTCD2, PTGES2, PTH1R, PTPRH, PTPRK, PTS, PTTG1IP, PUF60, PUS1, PYCR2, PYGB, PYGO2, R3HDM2, RAB11B, RAB13, RAB25, RAB31, RAB3D, RABAC1, RAC1, RACK1, RAD17, RAF1, RAG1, RALB, RALY, RANGAP1, RANGRF, RAPGEF1, RAX, RBM18, RBM3, RBPJ, RCBTB2, RCC1L, RCVRN, RDH14, RECQL, RECQL5, RELA, REM1, RENBP, RERG, RETREG2, RETREG3, RFC1, RFC2, RFC3, RFC5, RFNG, RFT1, RFTN2, RFXANK, RFXAP, RHBDD2, RHBDF2, RHEB, RHOT1, RIDA, RILPL2, RIOK2, RIOX1, RIPK1, RMND1, RNASEL, RNF113A, RNF135, RNF185, RNF187, RNF31, RNF5, RNF6, RNPEP, ROBO3, RPA1, RPA2, RPF2, RPL17, RPL27A, RPL36, RPL5, RPL7, RPL7L1, RPN2, RPP14, RPP40, RPS11, RPS4Y1, RPUSD4, RRAGA, RRP15, RRP7A, RSL24D1, RSPO3, RTL3, RTN3, RTP1, RTTN, RUFY1, RWDD3, RXFP1, RXFP3, S100A1, S100A16, SACM1L, SAMD10, SAMD7, SAP18, SART1, SBF1, SCARA3, SCARB1, SCFD2, SCGN, SCN10A, SCNM1, SCRG1, SDC4, SDCCAG8, SDF4, SDR16C5, SEBOX, SEC11A, SEC13, SEC22A, SELE, SELPLG, SEMA6C, SENP3, SENP8, SERF2, SERGEF, SERPINA4, SERPINA9, SERPINB13, SETD3, SETSIP, SF3B3, SF3B5, SFMBT2, SFT2D2, SGSM2, SGTA, SH3BGRL3, SHISA6, SHLD1, SHMT2, SIGIRR, SIKE1, SINHCAF, SKIC2, SLC10A3, SLC11A1, SLC12A9, SLC17A3, SLC17A9, SLC22A14, SLC25A39, SLC27A1, SLC28A2, SLC29A3, SLC2A7, SLC33A1, SLC35F1, SLC35F5, SLC38A10, SLC39A10, SLC39A4, SLC39A7, SLC3A2, SLC44A3, SLC4A5, SLC6A11, SLC7A10, SLC7A4, SLCO2B1, SMAD2, SMC6, SMO, SMPD2, SMPD3, SMPDL3B, SMYD2, SMYD4, SNCB, SND1, SNF8, SNPH, SNRNP40, SNTB1, SNU13, SNX1, SNX3, SNX4, SNX6, SORCS1, SORT1, SPAG6, SPCS1, SPDYA, SPECC1L, SPG7, SPHK2, SPINK14, SPINK5, SPINT2, SPMIP8, SPNS1, SPNS2, SPOCK3, SPPL2A, SPRYD4, SPTLC2, SPZ1, SRA1, SRBD1, SRI, SRPRB, SRRD, SSR2, ST13, ST6GAL1, STARD3NL, STARD5, STARD7, STIP1, STK32B, STMN1, STX4, STXBP2, SULT1E1, SUMF1, SUMF2, SUPT7L, SUPV3L1, SUSD2, SUSD5, SWSAP1, SYCP2, SYF2, SYNRG, SYT10, SYT6, TAAR6, TACC1, TACSTD2, TADA3, TAF10, TAF6, TAGLN2, TAS2R3, TASL, TBC1D17, TBC1D25, TBC1D7, TBCD, TBR1, TBX15, TCEA3, TCF25, TCIM, TCN2, TCP11L2, TDO2, TDRD9, TEAD2, TECRL, TEKT5, TELO2, TERT, TFIP11, TFPT, TGFBI, TGM6, THAP11, THAP4, THAP7, THG1L, THOC3, THOC5, THOC7, THYN1, TIAL1, TIFA, TIMM13, TIMM22, TIMM9, TKTL2, TLL1, TMC3, TMCO6, TMED1, TMED3, TMEM11, TMEM115, TMEM126A, TMEM132A, TMEM132D, TMEM139, TMEM167B, TMEM176A, TMEM176B, TMEM177, TMEM183A, TMEM209, TMEM254, TMEM267, TMEM39A, TMEM39B, TMEM51, TMEM63A, TMPO, TMPRSS11F, TMX2, TNFAIP1, TNFAIP2, TNFRSF11A, TOP2A, TOPORS, TOR2A, TP53I11, TPBG, TPK1, TPMT, TPRA1, TPX2, TRAF2, TRAF6, TRAF7, TRAM1L1, TRAPPC1, TRAPPC14, TRARG1, TREML4, TRH, TRIAP1, TRIM14, TRIM27, TRIM28, TRIM37, TRIM44, TRIML2, TRIOBP, TRIR, TRMT1, TRMT112, TRMT6, TRPM4, TSLIG3A, TSN, TSPAN18, TSPAN3, TSPYL5, TTC1, TTC23L, TTC27, TTI2, TTN, TUB, TUBA1C, TXN2, TXNDC12, TXNDC2, TXNDC8, TXNRD2, TYW1, TYW2, UACA, UBAP1L, UBE2I, UBE2J1, UBE2Q1, UBL7, UBQLN4, UBQLNL, UBR4, UBXN1, UBXN8, UFM1, UNC45A, UNC50, UNCX, UNG, UPK2, UQCRFS1, UROS, USE1, USF1, USF2, USP29, USP39, USP5, USP8, UTP4, VAC14, VAMP2, VAMP8, VAPB, VARS2, VCP, VEPH1, VIT, VMA12, VPS11, VPS16, VPS18, VPS28, VPS33A, VPS41, VRK1, VRK2, VTI1A, WASHC3, WDR18, WDR19, WDR43, WDR55, WDR73, WDR81, WDR83, WDR91, WDSUB1, WFIKKN2, WNK3, WRAP53, WWP2, XAB2, XKR5, XKR7, XPO1, XTBD1, YEATS4, YIPF2, YJU2, ZBTB22, ZBTB45, ZC3H7B, ZCCHC10, ZDHHC12, ZDHHC7, ZFP91, ZFYVE21, ZFYVE27, ZKSCAN5, ZMAT1, ZMYM2, ZMYM3, ZNF148, ZNF207, ZNF24, ZNF277, ZNF280B, ZNF281, ZNF335, ZNF358, ZNF382, ZNF394, ZNF483, ZNF609, ZNF622, ZNF707, ZNF784, ZNF827, ZNHIT6, ZNRF2, ZPR1, ZSWIM1
